Paper: PMC3766266 (part 89 of 105)
Gene lists read by software from the paper's tables and supplementary files (Rummagene). Names were converted to human gene symbols, whatever the organism studied; row order is not kept.

Column: 1476-4598-12-70-S6.xlsx-c2_all_v3_1_symbols_7ARACNE_FAe-Unnamed_432
Genes (183): ABCA2, ADAM17, ADGRL2, AFDN, ANAPC5, APP, ART3, ASB5, ATP1B3, ATP8B1, BCL2L1, BFAR, BRCA2, C5orf15, C6orf132, CBX7, CCNE1, CCNL2, CD46, CD74, CD83, CDCA5, CDON, CDR2, CENPP, CHST2, CTSF, CWC22, CXCL13, CXCR1, CYTIP, DACH1, DCTPP1, DDX17, DHRS1, DR1, DUT, DYNLRB1, DZIP1, EID1, EIF3M, EIF4H, EMP2, EPB41L4A, ERICH1, ERMP1, ESF1, EVI5, FAM114A1, FAM184A, FAM76B, FASTKD2, FBXL3, FBXW11, FRMD8, FUT4, GABRB3, GPR68, GRIN2A, GTF2H1, HLTF, HNRNPA1, HOXC12, HSPA2, IKBIP, IKBKB, ILDR2, INKA2, INPP4A, IRF8, ITGAV, JAM3, JOSD2, JUN, KAT6B, KCNQ1, KIF20A, KPNA2, KRT17, LMAN1, LPIN1, LRPPRC, LRRC4C, MAPK8IP1, MCOLN3, MDFI, MMP3, MPC2, MPRIP, MR1, MTFR2, MUC5B, MX2, MYB, MYCT1, N4BP2L2, NAA60, NATD1, NAV3, NCBP1, NCBP2, NDUFB5, NECTIN3, NOL4L, NOP53, NQO2, NSDHL, NUSAP1, OCRL, OR52N2, PAM, PCBP2, PCDH19, PCP4, PDS5A, PELP1, PLA1A, PLPP2, PPP1R14C, PPP4R3B, PRICKLE1, PRIMA1, PROS1, PRR22, PSMB10, PTGDR, PTGFRN, RAB11A, RAB9A, RBKS, RBM26, RCN3, RELB, RHBDD1, RIOK2, RMND5B, RPN1, RRM2, RUNDC1, SCFD1, SCYL3, SH3YL1, SHCBP1, SLC6A6, SLC8B1, SLIT3, SMAD1, SNAPC1, SNX13, STK17B, STK31, SULT2B1, SUMO1, SYNDIG1L, SYNJ1, SYNPO, TBCA, TCAIM, TECR, TESPA1, TIAM2, TINF2, TMEM150A, TMEM47, TMEM59L, TRIAP1, TRIB1, TRIM47, TRNAU1AP, TRPC5, TSPAN4, TTC4, USP48, VASH1, VLDLR, XYLT2, YWHAB, YWHAZ, ZBTB24, ZNF148, ZNF319, ZNF544, ZNF746

Column: 1476-4598-12-70-S6.xlsx-c2_all_v3_1_symbols_7ARACNE_FAe-Unnamed_433
Genes (177): AASDHPPT, ABCB1, ACAA1, ADAM19, ADRB2, AGTR1, AKAP1, ALDH1A1, ANO9, AOC3, ARFGEF1, ARPC5, ATP5MC3, BBS9, BEND6, BHLHE41, BICD2, BNIP5, C5orf34, CACNA2D1, CAPN2, CAPZB, CBX2, CCDC86, CDC42EP4, CEBPG, CIP2A, CKAP5, CNN3, CNOT12, CNTN1, COLGALT1, CORO2A, CRYGS, CSGALNACT1, CXCR2, CYB5R3, DGUOK, DIMT1, DLD, DNAJB12, DNAJC8, DNMT3A, DNMT3L, DUSP16, EBI3, ECSIT, ELF3, ELOVL2, EPAS1, EPB41L3, EPCAM, EPOR, ERRFI1, ETS1, FAM120A, FAM174A, FNBP1L, FOLH1, FTH1, FZD7, GAPVD1, GKAP1, GLG1, GLI3, GOLIM4, GPX8, GSC, GSTA2, H2AC6, HCCS, HECTD1, HEMK1, HINT1, HMGN2, HSD17B7, ICAM2, IDI1, IFIH1, INSRR, ITGA7, JAK1, KCNJ6, KCNQ1, KDM6A, KIAA1217, KIF2B, KIFC1, KRT31, LIMCH1, LITAF, LRRFIP1, LYRM9, MB21D2, MFSD11, MMP7, MSC, MSRB2, MVP, MYD88, NACA, NANOG, NCAPG, NCMAP, NECTIN2, NEDD4, NHLRC1, NMT2, NNMT, NPC2, NRP2, NUMA1, OR52E6, P2RX1, P4HA2, PABPC1, PACSIN3, PCNX1, PFKP, PI4K2B, PMEPA1, PODN, POFUT4, PPL, PSEN2, PTPRA, PUM3, RAB11B, RACK1, RBPJ, RLBP1, SEC24A, SEC61B, SENP3, SETD4, SFPQ, SFTPD, SLC12A2, SLC12A4, SLC24A3, SLC25A36, SLC35A5, SLC35B4, SLC40A1, SLC48A1, SLFN5, SNTB2, SPEF2, SPTAN1, SSR1, STMN2, SUPT6H, SYNCRIP, SYNJ2, TC2N, TCTN3, TIMM23, TK1, TLCD1, TLR4, TMEM123, TMEM150A, TMEM70, TNFSF9, TOLLIP, TRH, TRIM16, UBA52, UGP2, VCAM1, VCPKMT, WT1, YIF1B, YWHAZ, ZBED2, ZC3H11D, ZNF418

Column: 1476-4598-12-70-S6.xlsx-c2_all_v3_1_symbols_7ARACNE_FAe-Unnamed_434
Genes (180): ABCC5, ABCG1, ACCS, ACTG1, ADAMTS6, ADRB3, ALDH3A1, ALOX15, AMOTL1, API5, APOF, ARHGAP25, ARHGEF38, ARMC6, ASAP3, ATF1, ATP12A, BCHE, BGN, BLOC1S2, BZW1, CALR, CC2D2B, CD1C, CD302, CDC42BPA, CDH18, CEP170, CHST7, CISD2, CKMT1B, COX6B1, CSNK1G1, CSNK2A2, CST5, CXCL10, CYB5B, DAPP1, DCTN6, DLG5, DMC1, DNAJB4, DNAJC1, DPF2, DRC2, DTX4, DYRK1A, E2F6, ECPAS, EGLN3, EME1, ENDOU, EPHA5, ERO1A, ETF1, FAM162A, FER, FLNC, FLOT1, FUOM, FZD1, GEM, GLA, GMFG, GMPR, GNA11, GNA13, GPR162, GPR3, GRK5, GSTO1, GTPBP10, HAPLN4, HEATR6, HLA-DQA1, HOXA6, IFIH1, IFITM2, IL1R1, INPP1, INSIG2, IST1, ITM2A, KAT2B, KDM1A, KIAA0040, KLHL24, KLK10, KLK7, LAMTOR3, LHX5, LOC647264, MCAM, MOV10, MRPS30, MS4A6A, MSN, MTIF2, N4BP2L2, NAA15, NFU1, NOTCH1, NT5M, NUDT19, NXT1, OR52E8, ORAI1, OSMR, PARD6B, PCK2, PCNX3, PCTP, PDK4, PGRMC1, PLA2G4A, PLTP, PMAIP1, PMS2, POR, PPFIBP2, PRDM4, PRDX2, QTMAN, RAB11FIP4, RABGGTA, RAP1GDS1, RAPGEF3, RBBP7, RBL2, RBM3, RBM41, RBM47, RELN, RFX1, RNASEH1, SAP30, SHF, SKIC3, SLC25A10, SLC27A2, SLC29A2, SLC4A8, SLC60A1, SLC9A1, SMAD7, SMU1, SNCB, SP140, SPHK1, SRSF11, STK11IP, STK17A, SYNPO2, TACC1, TARBP2, TCEAL4, TEAD1, TGS1, THOP1, TIMM50, TMBIM1, TNFRSF1B, TNIK, TNNT1, TRIM17, TRPM5, TSC22D2, TSPAN2, USP46, USP47, VCP, VDR, VPS25, VTN, WWTR1, XPO7, ZAP70, ZEB1, ZNF165, ZNF704

Column: 1476-4598-12-70-S6.xlsx-c2_all_v3_1_symbols_7ARACNE_FAe-Unnamed_435
Genes (178): ABCC2, ABR, ACADM, ACOX3, AGGF1, AICDA, AKR1A1, ALDH6A1, ATP12A, ATP5ME, ATP5PF, BAD, BEND4, BEX1, BROX, CAD, CAPG, CAPN15, CCDC106, CCNA1, CD164, CDCA3, CDR2L, CDS2, CITED2, CLCN5, CLEC1B, CLRN1, CLTC, CNTN2, COLQ, COMMD8, COPS5, CTSV, CXCL9, CYP4A11, DBF4, DDX1, DGKA, DHH, DIXDC1, DSCAM, DUS1L, ELAVL2, ELF3, EPN3, ERAP2, EXOSC6, FAM163A, FANCG, FBN1, FCGR3B, FEM1B, FHL3, FKBP4, GCNA, GLCCI1, GLIPR1, GMDS, GNG2, GOLGA4, GPX4, GRIK3, GTF2E2, H2AC12, H2AC17, HHATL, HMGB2, HOXA7, ICAM3, IFITM2, IGF2BP3, IMPDH1, INSL3, INTS8, IRS1, JTB, KIRREL1, KLF1, LCA5, LCN2, LMAN1L, MAN1C1, MAP1LC3B, MAPK10, MAPRE2, MARCHF6, MARCKS, MED22, MGAT5B, MICALL2, MID1IP1, MMACHC, MMP7, MMP9, MUC13, MYH1, MYH10, NCAM1, NEURL1, NEUROD1, NFIB, NIPSNAP1, NPY5R, NSD2, NXT1, ODF2, OR52E4, PATZ1, PCGF5, PCTP, PCYT1A, PDE7B, PIGT, PIK3R3, PIM2, PKIB, PMM1, PPIP5K2, PPP3CA, PRKAA1, PSMA5, PSMB7, PWWP2B, RAB3GAP2, RAI2, RAPGEF1, RFNG, RHNO1, RHOD, RLN2, RMI1, RPL17, RRAGD, SDK1, SGPL1, SIK1, SIM2, SLC25A10, SLC45A3, SNRPB2, SNU13, SOWAHC, SPANXB1, ST3GAL6, STAC3, STMN3, STX16, TAF9, TAOK1, TAPBP, TARS1, TCF3, TMEM51, TNFAIP6, TRAF5, TRIM29, TRIM52, TRUB1, TTC9C, TUBA1A, UQCRC2, USP18, VCL, VIM, WDR83OS, WDR87, WT1, YPEL4, ZBTB16, ZC3H13, ZCCHC9, ZDHHC21, ZFAND6, ZFP1, ZNF317, ZNF565, ZNF839

Column: 1476-4598-12-70-S6.xlsx-c2_all_v3_1_symbols_7ARACNE_FAe-Unnamed_436
Genes (177): AARS1, ABLIM1, ACAA2, ADAMDEC1, ADORA2B, ADSL, AGAP2, ALAS1, AMD1, ANKRD13A, AP4B1, AQP3, ARFGEF2, ARHGAP5, ARRB1, ATP1B2, ATP6V0B, ATXN7L3B, AVPI1, BBC3, BICDL2, BRD4, C2CD5, CALCOCO2, CCDC102A, CD302, CDCA5, CEP170B, CERT1, CH25H, CISD2, CLDN12, COL5A1, COTL1, COX4I1, COX7A2, CTNNBIP1, DAXX, DCTN6, DGKE, DOCK4, EFEMP1, EHD2, EIF2S2, EIF3B, ELN, ESR1, FEZ1, FGF9, FLYWCH2, GABRA4, GINS1, GON7, GPRIN1, GRIP2, H4C5, HAUS4, HCFC1R1, HERC1, HOXB7, HRH1, HS6ST1, ID1, IFI16, IL12B, IL17RB, ITPR2, KCNQ3, KDELR1, KLK12, LGR4, LSM4, LYZ, MAP1LC3B, MEIS2, MINK1, MMACHC, MOSPD1, MPC2, MRPL19, MSH6, MTMR3, N4BP3, NAALADL1, NCF2, NDRG1, NDUFAF7, NEBL, NET1, NR4A1, NRN1, NUDT16, OR56A3, OSR2, OXTR, PABPN1, PBX3, PCIF1, PCK2, PDCL3, PDE8A, PGPEP1, PHACTR3, PIAS4, PLA2G4A, PLA2R1, PLAU, PNPLA8, POFUT1, POLDIP2, POLR1D, PRKACB, PRKCH, PSMC3IP, PTMA, PTTG1, PYM1, RAB6A, RAB7A, RBBP4, RCBTB2, RDH14, REST, RETREG3, RHOBTB3, RIPPLY3, RLIG1, RNF182, RRBP1, SCN4B, SCRIB, SCUBE2, SERINC3, SFPQ, SHC3, SIPA1, SKIC2, SLC11A2, SLC25A11, SLC25A40, SLC35A1, SLC35F3, SLF2, SMC3, SPARC, SPINK1, SRGN, SRSF7, SSR1, ST6GALNAC2, STARD7, STMN3, SUSD3, SYNJ2BP, SYTL4, TAF6, TBX3, TCF4, TIMP3, TNC, TNFRSF11B, TRAK1, TXNL4B, UBE2C, UBQLN2, USP11, USP13, USP46, VPS13A, WDR4, WDR76, XDH, ZBTB18, ZNF117, ZNF142, ZNF160, ZNF823

Column: 1476-4598-12-70-S6.xlsx-c2_all_v3_1_symbols_7ARACNE_FAe-Unnamed_437
Genes (178): ABCC3, ACER2, ADAM22, ADH5, AGAP2, AKAP5, AKR1B10, AMOT, ANAPC16, ANKRD45, ARL8B, ATF3, ATOSB, AURKB, BAZ2B, BCCIP, BFSP1, BLTP2, BMERB1, CAMK1D, CDK5, CEMIP2, CHD5, CILP, CISD1, CNOT3, COBLL1, COX10, CPT1A, CREB1, CREB3L1, CRY2, CRYL1, CSRP2, CXCL1, CYB5B, DAGLB, DCHS2, DCUN1D1, DFFA, DGKD, DHCR7, DRC11, DYRK1A, EIF4B, FAM110C, FMNL1, FXR1, GABARAP, GABARAPL1, GABRB3, GCH1, GCHFR, GCOM1, GLYR1, GSPT1, GYS1, H2BC21, HAT1, HESX1, HMGA2, HS2ST1, HSPB1, IER2, IFNAR2, ITM2C, ITPR3, IZUMO1, JHY, KARS1, KCNH8, KIAA0040, KLF9, LAMA4, LOC389831, LPL, LRRC8C, LYAR, MAPK13, MAPKAP1, MET, METTL13, MOCS1, MRPL50, MRPS28, MTMR2, MTPN, MYB, MYH10, MYO1A, MYO7A, NAP1L5, NCF4, NEMF, NTN4, NUF2, NUP58, OPN3, OR10A6, OTOP1, P4HTM, PALLD, PARP1, PAX3, PBDC1, PER2, PEX7, PFKFB4, PIEZO1, PIGO, PITHD1, PKP4, PM20D1, PPM1H, PPM1L, PPP1CB, PRAMEF12, PRIMPOL, PSEN1, PSMG4, PTBP3, PTGFRN, RBM4, RBM7, RFFL, RHOU, RILPL2, RLBP1, RMDN2, RNASE6, RRBP1, RTKN2, RUSC2, S1PR3, SATB2, SCPEP1, SEC24A, SELL, SEPTIN4, SIX2, SPC25, SPIB, SPRED2, SPRY2, SPTBN1, SREBF1, SRPRA, SSBP2, STAMBPL1, STK26, STOML1, STXBP6, TAF6L, TAX1BP3, TBC1D1, TFRC, TIAL1, TLR2, TMEM106C, TNIP1, TOMM20, TPM4, TPT1, TRIB2, TRIM22, TTC17, URI1, USP18, VBP1, VEGFA, VNN1, WDR43, WDR72, YIPF6, YWHAZ, ZBTB42, ZNF480, ZNF765

Column: 1476-4598-12-70-S6.xlsx-c2_all_v3_1_symbols_7ARACNE_FAe-Unnamed_438
Genes (180): AASDHPPT, ABCG2, ABHD17C, ACTR3, ADNP2, AHCY, AREG, ARMCX4, ARRDC4, ASB13, ASB9, ASCC1, ASXL2, ATOH8, ATP1B1, ATP6V1B2, BMP2, BRAT1, BTBD7, C8orf33, CA13, CA2, CALD1, CAV1, CCDC90B, CCNC, CEPT1, CH25H, CHRNA9, CNTN1, CRADD, CSNK1E, CTTN, CYP11B1, CYP3A5, DCK, DCLRE1C, DEGS1, DHCR24, DLGAP5, DOCK9, DRAM2, DSC3, DUSP9, DVL3, DYSF, EDEM1, EPAS1, EPS8, ETF1, FIGNL1, FOXM1, FZD1, GFER, GFUS, GLCCI1, GLG1, GPATCH8, GRIK4, GSTZ1, H1-2, H4C1, HAUS1, HMGCS1, HMOX2, HOXC8, HSDL2, HSPD1, ICMT, IFRD2, IL22, IMPA2, ING1, IRAK2, ITGB7, KCNK1, KCTD7, KIAA0319L, KISS1, LARP4B, LDLRAD3, LRRC4C, LSM3, LSM5, LTBP2, LUC7L, LYSMD2, MAN2A2, MAP2, MCM3, MED20, MFSD1, MFSD8, MGARP, MLH1, MLLT10, MMP15, MORF4L1, MPV17L2, MPZL1, MSR1, MTCL1, MYNN, MZT2B, N4BP2L2, NAA50, NAB1, NAMPT, NBEAL2, NCK1, NFIA, NR2C2, NRBP2, NRIP3, NUP50, OGN, OGT, OPLAH, OR13C8, OR4X1, OTUD7B, PAK2, PAPOLA, PDE3A, PEPD, PEX19, PFKFB2, POLB, POLR1B, PPRC1, PRPF6, PRRC2C, PSMA2, QRICH2, RAB40B, RABAC1, RBM25, RBMX, RCBTB1, RFC2, RGS6, RHOC, RIMS2, RNF113A, RNF19B, RPL37, RRM2, RTL4, RTRAF, S1PR3, SMAD4, SMC2, SNPH, SSRP1, SSX2IP, SUCLG1, SWAP70, SYK, TAF6, TBC1D15, TCERG1L, TCFL5, TDP1, TGFB2, TMEM147, TNFAIP3, TRIM22, TTC13, TTC38, TUBB4B, TXNRD1, UAP1L1, UBFD1, ULBP3, VDAC1, VOPP1, VWF, WASHC2C, ZHX2, ZNF329

Column: 1476-4598-12-70-S6.xlsx-c2_all_v3_1_symbols_7ARACNE_FAe-Unnamed_439
Genes (174): ACSS2, ADK, ADRB1, AIFM1, AMDHD1, ASMTL, BZW1, C16orf90, CANT1, CARMIL3, CASC3, CAST, CAVIN2, CBR4, CBX3, CCDC88A, CCN1, CDC25C, CDKN1A, CENPN, CEP350, CFAP36, CFAP68, CH25H, CHAD, CHPF, CLDND1, CLN6, CMC1, COX7A2L, CUX1, CXCL10, DAZ3, DNAJC1, DPY19L1, DPYSL3, DSN1, EDEM1, EIF3E, EIF4H, ENOSF1, EPX, FAIM, FAM117A, FAM162A, FAM171B, FEZF2, FIGNL1, FMO3, FOLR1, FOS, FXN, GALC, GFRA3, GK3, GNAS, GPER1, GSC, GTPBP1, HADH, HECTD3, HFE, HOPX, HPGD, ICMT, IFT70A, INHBB, IRS2, KCNK13, KLF6, KNG1, KRTAP5-2, LRP12, LRRC4, MAP1LC3B, MARVELD1, MED21, MEX3C, MGAM, NAA50, NAGK, NDUFA7, NEDD4, NKTR, NREP, NRP1, NTMT1, NTN1, NUDC, OGFRL1, OR5D13, ORC6, OXSR1, PCMT1, PDE1A, PDE5A, PIM3, PITPNC1, PKP4, PLXNA2, PMEL, PMP22, POFUT1, POLR1F, POLR1G, PPM1H, PPP1R14B, PPP2R1A, PRAMEF8, PRMT5, PSMA5, PSMD7, PTGDS, PTH2R, PTPRZ1, RABGAP1L, RARG, RBBP8, RBM6, RBMS3, RESF1, RIMKLB, RMI1, RNF19B, RNF2, RORA, RRM1, SAXO4, SCHIP1, SCT, SEC14L2, SEMA3F, SFPQ, SIRT5, SLC25A15, SLC37A2, SLC48A1, SLC66A3, SLC9A9, SLIT1, SMG1, SMG6, SMIM13, SNAP25, SNRPD3, SOX11, SPINK7, SPRR1A, SRSF6, STOM, STRN, SUCO, TACC3, TAF7, TCF7L2, THBS1, TMA16, TMED5, TMEM41B, TNFRSF21, TPP2, TRAK1, TTC5, TTLL4, TUBB3, TXNL1, UGT8, URM1, VPS54, XPO5, YWHAZ, ZFP41, ZFYVE21, ZNF275

Column: 1476-4598-12-70-S6.xlsx-c2_all_v3_1_symbols_7ARACNE_FAe-Unnamed_440
Genes (172): ACTN1, ACYP1, ALX4, AMPH, ANKRD9, AR, ASF1B, AUTS2, BAIAP3, BATF2, BCKDK, BCL2L1, BDH1, BLTP3A, BLVRB, BOP1, BRIX1, BTD, BTF3L4, C2CD4A, CABLES1, CABP1, CBFA2T2, CCDC13, CDK16, CEMIP2, CENPW, CEP89, CHCHD5, CHRD, CLIC6, CNTNAP3, CREBBP, CSNK1A1, CXCL3, CYBA, DAZAP1, DCAKD, DCPH1, DENND1B, DENND5B, DESI1, DESI2, DHRS3, DHX36, DYNC2H1, EFCAB14, EFNA1, ENOX2, ERBIN, FGR, FHL2, FLI1, FMOD, FOXO1, GALNT7, GAPDH, GAREM1, GNAI1, GPR85, GRHL3, GRHPR, H2AX, HDAC4, HNRNPH3, HOXA9, HPRT1, IQGAP3, KCNAB1, KCNK1, KIFC2, KNSTRN, KRAS, LACTB, LMO2, LRRC58, MAP2K5, MAP3K12, MAPK11, MDFI, ME1, MED30, MEST, MICALL1, MLLT10, MLPH, MOGS, MRPL52, MTCH2, MTLN, MUC16, MYO1C, NAV3, NCAPD3, NCOA3, NCR3LG1, NEB, NFKB2, NFKBIA, NID2, NKAIN1, NMB, NOLC1, NOP16, NUP214, ODC1, OR5D16, PDGFB, PHKG1, PIP, PLA2G2A, PNRC1, PPP1R26, PRRT1, PRSS8, PSMB3, PSMC1, RAD51AP1, RAD54L, RBCK1, RBM28, RBPMS, RCAN3, RCN2, RECQL, REG4, RGS19, RHNO1, RHOC, RIN2, RPL19, RPL27, RPP25, RYBP, SACK1D, SDC4, SEC13, SFT2D2, SLC16A1, SLC31A2, SLC3A2, SLC7A1, SMARCA2, SON, SRPK3, SRSF11, STOML3, TEN1, TLE1, TMEM256, TOP2B, TRAM2, TRAP1, TRAPPC10, TRAPPC3, TSPYL4, TTC9, TTK, TUBGCP4, TUFT1, U2AF1, UBA5, UBE2H, UBL3, VAPB, VPS8, WDPCP, XRCC2, ZCCHC7, ZNF100, ZNF274, ZRANB1

Column: 1476-4598-12-70-S6.xlsx-c2_all_v3_1_symbols_7ARACNE_FAe-Unnamed_441
Genes (174): ABCG1, ACER3, ACTN2, ACTN3, AJUBA, ALG12, ANKRD13D, ASB13, ATP2A3, ATP6V1E1, ATXN7L3B, AURKA, BACE2, BPGM, BPHL, BSN, BZW1, CACNG4, CALCOCO1, CARD14, CCNI, CD58, CDADC1, CELA1, CEP164, CERS5, CFHR3, CLDN1, CLDN10, CLIC4, CLINT1, CLVS2, CMPK2, COL5A1, COL8A1, COP1, CORO1C, CREBBP, CTNNB1, CXCR4, CYBC1, CYP11A1, DARS2, DBF4, DERA, DHCR24, DIMT1, DNAJB4, DRAM1, DUSP22, DUSP6, DYNAP, EHD1, ELAVL1, ERAL1, FANCG, FBXO6, FGFBP1, FGFR3, FLRT3, FMNL2, FOXQ1, FRMD4A, GABRB2, GDE1, GRM8, GSDMA, GTF2H1, GTF2H3, HELLS, HIP1R, HSPA1B, IFNGR2, IGF2R, ITCH, ITM2A, JADE1, JMJD1C, KCNC4, KCNG3, KIFC1, KIFC2, KLHDC4, LAMTOR3, LRP12, MAGEH1, MAN2B1, MCM10, METTL6, MKRN1, MRPS18B, MRTO4, MT1B, MYO1E, MYOF, MZT2B, NBPF1, NET1, NFE2, NFKBIA, NIFK, NOL11, NUP160, OAT, OLA1, OMA1, OR5W2, PAPPA, PARK7, PCLAF, PDCD4, PGCKA1, PICALM, PLAUR, PLPP2, PNO1, POLR2D, POU3F1, PPIB, PPP1R15A, PPP1R9A, PPP2CA, PPP2R1A, PPP2R1B, PRPSAP1, PTOV1, PXN, RBPJ, RHOA, RHOXF2, RPL24, S100A1, SEC14L1, SERPINA5, SF1, SFI1, SKAP2, SLC15A1, SLC1A4, SLC23A2, SLC25A37, SLC28A2, SLC4A3, SMOX, SOD2, SPARC, STIP1, STK11IP, STX2, SYNPO2L, SYT17, TCAF2, TGFBR2, TMCC1, TMEM9B, TOMM34, TOP1MT, TP53, TPI1, TRPC1, TTC39A, TUBA1A, TUBB1, UBA3, UBQLN2, UGCG, UST, VDAC2, VIM, VPS13B, VSNL1, WDR76, ZNF260, ZNF395

Column: 1476-4598-12-70-S6.xlsx-c2_all_v3_1_symbols_7ARACNE_FAe-Unnamed_442
Genes (177): ABI2, ADAM17, ADAMTSL2, ADGRF1, AGAP2, ANKRD28, AP2S1, APOD, ARRB2, ART3, ASNS, ATG14, ATP13A2, ATP2B1, ATP6AP1, AUP1, BCAT2, BCO2, BMPR2, BPHL, BRWD1, BTF3L4, BTG2, C5orf15, CACNA1G, CCDC166, CD1D, CDC6, CEP72, CHRDL1, CKAP2, CLDN7, COL4A6, COL7A1, COMMD8, COPS5, CPEB2, CTNNBL1, CXXC1, DCK, DDX39A, DEF6, DNAJB6, DNAJC21, DUSP6, ECI2, EHMT2, ELOC, EMB, ENAH, EPS8, ERCC8, ERLIN1, ETV4, EXT2, FGD5, FIGNL1, FMR1, FOXM1, FSCN1, FYN, GABRB3, GCLC, GDF15, GDPD5, GLIS3, GLUD2, GOLGB1, GPAT4, GREM1, GSE1, H3C7, HACD3, HADHA, HDAC9, HRH1, HYLS1, ICAM2, IDH2, IL7, ITM2C, JADE2, JOSD2, KCTD10, KERA, KHDRBS1, KIF3C, KLF9, KLHL5, KRT14, LAMB3, LRPAP1, LYPLA1, LYSMD3, MAML1, MAPRE1, MARCHF4, METTL16, MIB2, MIEF1, MITD1, MMP16, MRPS12, MTMR6, NEBL, NELL1, NETO2, NFKBIB, NGF, NPSR1, OR6C6, OR8H2, OXA1L, PABPC4L, PAPOLA, PASK, PAX8, PERP, PIGP, PLEC, PLPP1, POLE3, POLR2H, PRDX4, PRPF19, PTHLH, RAB7A, RAD54B, RAPGEF5, RASAL2, RAVER1, RBBP9, REV3L, RND3, RNF31, RPA1, RPL27A, SDF4, SDHAF2, SERPINA5, SIKE1, SLC22A3, SLC39A14, SMC6, SMIM19, SMPDL3A, SOCS3, SOS2, SP5, SPARCL1, SPATS2L, SRSF2, STAT3, STMN3, SUCLG1, SVEP1, TBC1D9, TBL1X, TIMP2, TJP1, TMEFF2, TMEM35A, TMOD4, TNFSF14, TOMM20, TRAPPC2, TRIP13, TTC27, TTK, UBA5, UCP1, VKORC1, WNK1, WT1, ZMYND8, ZNF317, ZNF704

Column: 1476-4598-12-70-S6.xlsx-c2_all_v3_1_symbols_7ARACNE_FAe-Unnamed_443
Genes (173): ABHD2, ACAD8, ACHE, ACTRT3, ACVR1, ADAMTS16, AIF1L, AKAP9, AKTIP, ALG8, APOBEC3G, ARHGAP19, BAG3, BMP8B, BRSK1, C1orf21, CACTIN, CADM1, CALM1, CAVIN2, CCDC86, CDH13, CDHR1, CDIN1, CENPF, CENPN, CGAS, CHST6, CITED2, CKLF, CPA3, CRYAA, CRYM, CST4, CSTB, CTSL, CXXC5, DAG1, DEDD, DHTKD1, DNAJB1, DSCAML1, EDN2, EEF1B2, EFR3B, EIF1B, EIF2S1, ENTPD6, ESR1, FANCF, FCHSD2, FERMT3, FRMD5, GALNT12, GATM, GDI2, GEMIN4, GLIPR2, GLRB, GOSR2, GRHL2, GRIN2A, H3-3B, HEPH, HHIP, HSPA12A, HSPA9, HYCC1, IER2, INAFM1, IRF2, KCNJ6, KCNK3, KCTD20, KIT, KLC4, KLHL17, KLHL22, L1CAM, LAP3, LGALS9, LRP11, LSR, MAFK, MAGOHB, MAP1B, MAP3K2, MAP4K3, MBL2, MCM8, MECP2, MFSD12, MKNK1, MLX, MTHFD2, MTMR4, MTMR7, MXD1, NAPEPLD, NDUFS7, NFKBIE, NFRKB, NKX2-2, NPL, NPPA, ODAD4, OR56B1, OR8H3, ORC4, PAM16, PBK, PDE9A, PDLIM4, PFKP, PFN2, PIK3CD, PLPPR2, POU2AF1, PPA1, PPP1R3C, PPP3R1, PRDX6, PRKG1, PSME3, PSMG3, PTMS, PYY, QKI, RAI14, RANBP17, RBM28, RHOC, RPL7L1, RTL8C, RUNX2, S1PR2, SC5D, SCUBE2, SEC24C, SHB, SLC12A2, SLC16A1, SLC1A3, SLC23A2, SLC25A21, SLC25A36, SLC2A3, SLC48A1, SLC4A7, SLCO5A1, SMARCA2, SNAI2, SPAG5, SPTSSA, SRF, STAT2, SYTL2, TAGLN2, TAL2, TCAF1, TEAD2, TGFBI, TMEM47, TMX1, TNFRSF25, TPGS2, TRIP6, UBR1, WRN, XPO1, YARS1, ZBTB16, ZNF512B

Column: 1476-4598-12-70-S6.xlsx-c2_all_v3_1_symbols_7ARACNE_FAe-Unnamed_444
Genes (171): ABCA2, ACADSB, ADK, AGTR1, AHNAK, AHNAK2, ALG12, ANKRD12, ANKS1A, ANO1, ANXA1, ANXA7, AP5Z1, ASF1B, AUNIP, BBC3, BCL2L11, BMP2, BTG2, CACHD1, CALD1, CAND2, CAP1, CASP7, CAVIN1, CAVIN2, CCNDBP1, CD69, CD81, CELF1, CHCHD2, CIDEB, CLIC4, CLU, CRLF2, CSRNP1, CTSK, CYBA, CYFIP1, DCTD, DCTN1, DDX5, DPY19L1, DUSP9, EIF4G1, EMC6, EPHB4, EPPK1, EPS15, ERF, F2RL3, FAM111A, FAM216A, FAU, FGF2, FIS1, FKBP8, FRMD8, GINS1, GLIPR2, GLOD4, GMPS, GPI, GSAP, GTF2B, GTF2H4, H2BC5, HCLS1, HOXA3, HSPB1, ICOSLG, IFITM3, IFT27, IL18, IMMT, INAVA, INPP5K, INVS, IRF4, ITGA9, KATNA1, KAZALD1, KIAA0408, KLF13, KRT14, KRT5, KRT79, LIG1, LTB, LUC7L, LY86, MAML1, MARVELD3, MBP, MCM2, MDM4, MLKL, MPRIP, MTMR4, MUC13, MVK, MXRA8, NACC2, NECAB1, NEMP1, NFYB, NPTN, NRAS, NUBP1, NUDT15, OAF, OR5T3, OSBPL3, PCMT1, PDE4DIP, PEX5, PGGHG, PIF1, PIGO, PKN1, PMS1, POLA1, POU3F2, PPAT, PSMD11, RABGAP1L, RCC1L, RHCG, RHOB, RPL10A, RTN4RL2, SAFB2, SDC4, SEMA3A, SERPINB4, SLC35F6, SLC39A8, SLC46A3, SLC4A4, SNX16, SPAG9, SPIN1, SPRR1A, SPSB1, SPTSSA, SRD5A3, SRRM1, STIP1, STRA6, TAF6L, TALDO1, TAP1, TLE3, TMC4, TMC7, TMCC3, TMED10, TMEM255A, TMEM39A, TMTC1, TNFAIP1, TNFSF10, TOMM22, TOP2A, TRIB3, TRIP10, TRPS1, TSNAX, TTLL4, UBXN7, VRK3

Column: 1476-4598-12-70-S6.xlsx-c2_all_v3_1_symbols_7ARACNE_FAe-Unnamed_445
Genes (174): ABAT, ADAM18, ADD1, ALAS1, AMFR, ANGPT2, ANP32A, AP1S3, AP2A1, AP3S2, APOC2, ATXN2, B3GNT4, BCL6, CCN2, CCNA2, CDH19, CILK1, CISD1, CLNS1A, CMTM7, CNN2, COL11A1, COL13A1, COQ9, CYP2F1, DCLK1, DGKZ, DIO2, DISP1, DOK2, DOLPP1, DOP1A, EFNA5, EIF4E2, ETS2, EXOSC4, FAAP20, FAM149A, FAM47C, FGD6, FOXA1, GABRA5, GANAB, GATM, GCNT3, GLCCI1, GNAS, GNPTAB, GOLT1B, GSK3B, GSKIP, H2AZ2, H4C12, HERC6, HIC2, HLA-DRA, HNRNPDL, HOMER1, HSPA4, HYAL2, ID4, IDI2, IER5L, IGFBP3, IL15RA, ILF3, IRF6, JUNB, KANSL1, KAT2B, KBTBD2, KIF11, KIF23, KLHL23, LAT2, LRCH3, LSM5, LTB, MADD, MANEA, MAP3K5, MATR3, MIDN, MMP2, MSN, NAA10, NCDN, NEFL, NFIA, NKAIN3, NKD2, NKX3-1, NOLC1, NR3C1, NR4A3, NSD2, NUP88, OR5T1, PA2G4, PAM, PAX2, PHGDH, PLEKHA1, PLSCR4, PPP4C, PRPF4, PTBP3, PTPRB, PUF60, QSOX1, R3HCC1L, RAB20, RAB5B, RAD21, RAPGEF1, RBM34, RBMS3, RCOR1, RFX3, RHOC, RNF34, RNF4, RPL10, RPS27L, SAAL1, SCCPDH, SCML2, SELENON, SELENOW, SEMA3F, SEMA6C, SERPINB2, SERTAD4, SGTB, SLC25A19, SLC27A1, SLC29A4, SLC35E1, SLC35F3, SLC49A4, SLC6A15, SMARCD3, SMOX, SNRPB, SPINT2, SQLE, SRF, SS18, SSH3, STARD10, STARD5, STAT6, SUSD5, SYNJ2BP, TAPBP, TC2N, TCF19, TENM4, TFF3, TMA16, TMEM154, TMEM87B, TNFRSF18, TTC33, TTYH2, VDAC3, WDR83OS, WNT16, ZC3H7A, ZMYM6, ZNF207, ZNF846, ZXDC

Column: 1476-4598-12-70-S6.xlsx-c2_all_v3_1_symbols_7ARACNE_FAe-Unnamed_446
Genes (176): ABCE1, ACOX2, ADAM15, AKR1B10, ALDOC, AOX1, ARAP3, ARHGAP10, ARSD, ATP5IF1, BARX2, BCAP31, BCAR1, BCKDK, BIN1, BMF, BTAF1, CAT, CCDC38, CCNT1, CD2, CD247, CDA, CENPU, CGA, CHI3L1, CHRNA2, CIRBP, CLDN7, CLEC16A, CNNM2, COPS2, COPS7A, COX8A, CPD, CPT2, CRK, CTSG, CUEDC2, CYP27B1, DHX33, DOCK7, DPYSL3, DUOXA2, EFNB1, EGFLAM, EGLN1, EIF5B, ELF1, ENO1, EPN1, ERICH1, EXOSC7, FAM81B, FBLN2, FNDC3A, FYN, GABBR1, GALE, GALNT14, GATB, GDI2, GEMIN5, GGT1, GLIPR1, GNRH1, GRWD1, GZMK, HLA-DMA, HLA-DOB, HSD17B12, HSP90B1, HSPA4L, HSPA5, IGF1R, IL13, IL33R, IWS1, JAKMIP2, KCNJ3, KRT19, LAMB2, LIMCH1, LPCAT1, LRRFIP2, LSM12, MAN2C1, MAP3K14, MARVELD3, MCM5, MIA3, MIER2, MMEL1, MYOG, NAALAD2, NCAPD2, NCOA6, NDRG1, NDUFB5, NEK1, NF2, NFIL3, NMRAL1, NPTN, OAS1, OR6B2, OR8K1, ORMDL3, PA2G4, PCGF1, PDK1, PIP4K2C, PJA2, PLAAT3, PNO1, POU5F1, PPP1R13B, PPP1R15A, PPP4C, PRL, PRRX1, RAD21, RBP7, REXO4, RFNG, RFWD3, RHBDF2, RHOG, RMND5A, RPL13A, RPL28, RPS9, SACK1H, SARAF, SCNN1G, SEMA6D, SERTAD2, SF3A2, SFRP5, SHCBP1, SLC22A14, SLC27A3, SLC7A7, SMPD1, SNAPC1, SNRNP40, SORBS2, SPMIP7, SPP1, SPTLC1, STAP1, STX7, SUPT3H, SUSD4, TBCB, TMED3, TMEM191B, TMEM245, TMSB10, TNF, TNFRSF11B, TTC3, TWF1, UBE3A, ULBP2, URGCP, UTP6, VAMP4, VAPB, VPREB3, XRCC2, YPEL5, ZAP70, ZFAND2A, ZKSCAN1, ZNF623

Column: 1476-4598-12-70-S6.xlsx-c2_all_v3_1_symbols_7ARACNE_FAe-Unnamed_447
Genes (174): AACS, ACADSB, ADAM10, ADAMTS5, ADCY2, AGTR1, AIFM1, ALDH3A2, AMMECR1, ANKS1B, ANXA2, APEX2, AQP2, ARHGAP27, ARHGAP6, ARSJ, AVIL, AZI2, BARHL2, BCR, BEX3, BGN, BIRC3, BTN3A2, C1orf74, CACNA1D, CACNA2D1, CANT1, CAPS, CASP8, CAST, CAVIN1, CCNG2, CCT8, CD274, CD69, CDC25A, CDC42BPA, CDON, CDT1, CFAP20DC, CLEC2B, CTSH, CTSO, CYP2E1, DDX19A, DDX28, DEPDC1B, DNAJB6, DYNC1LI1, ECT2, EDIL3, EIF3H, EIF4G2, ESYT1, FBXO9, FN1, GABARAPL1, GADD45A, GDI1, GNAI2, GRAP2, HERC4, HEY1, HGFAC, HOXA1, HYOU1, ICA1L, IGF2BP3, IL4, JUND, L1CAM, LCTL, LEF1, LIMK2, LPP, LZTR1, MACO1, MAD1L1, MCM5, MLF1, MMS22L, MORF4L1, MORN2, MRPL13, MSMO1, MTERF4, MYCBP, MYD88, NCAPD2, NEMP1, NFS1, NINJ1, NLRP3, OAS2, OCIAD1, OGDH, OR52K1, OR5M9, OSBPL9, PA2G4, PAK1IP1, PCBD1, PDZD2, PEX11B, POLR1G, PPA1, PPM1E, PPP1R2, PPP2CA, PPP4R2, PRF1, PRKAR1A, PRPF18, PRR13, RAB11FIP1, RAD51B, RASL11B, RBL1, RFXANK, RIMS2, RITA1, ROR1, RRP1, RRP1B, RUFY2, RWDD4, RYK, S100A6, SAMD9, SDC4, SH3RF1, SLC12A4, SLC17A6, SLC26A2, SLC45A3, SLC7A6, SMARCAL1, SMO, SNX17, SOSTDC1, SRGAP3, SRSF1, SRSF10, SRSF3, SRXN1, STIP1, STX7, TAP1, TBC1D9, TBX6, TBXA2R, TGFBI, TGIF1, THOP1, TLE3, TM9SF2, TMPRSS4, TNNC1, TRIM50, TRMT112, TRPC4, TSLIG3A, TTK, TUBB4A, UCP2, ULBP1, UNC5C, USP36, VAPA, XRN2, ZMYND10, ZNF277, ZNF682

Column: 1476-4598-12-70-S6.xlsx-c2_all_v3_1_symbols_7ARACNE_FAe-Unnamed_448
Genes (175): AASDHPPT, ABHD8, ABI2, ACAD11, ADGRA2, ADGRL2, ADPRS, AEBP1, AFP, AHNAK, AP3B1, ARL4C, ASNS, ATP13A3, B2M, B3GAT3, B4GALT1, B9D2, BCKDHB, BCL11A, BIRC5, BTBD10, BTN3A3, C8orf82, CACNB4, CADM3, CCDC18, CCDC88A, CDC14A, CDC16, CDC37L1, CEMIP, CEP290, CETN3, CHI3L1, CLSPN, CNTNAP1, COL18A1, CSF3R, CTDSP2, CTHRC1, CTTN, CYB5R3, DDX11, DDX46, DENND2C, DGKD, DHFR, DHX58, DNMT3A, DZIP3, ECHDC1, ELF4, EOGT, ESAM, EYA4, FADD, FAM76B, FBLN2, FBXO32, FIBP, FLNA, FNTA, FYN, GAL, GBE1, GDF6, GLA, GNA15, GPC2, GPX8, GRIN2C, HBA2, IFRD1, ILF2, INCENP, IQGAP1, IQUB, IRF3, ITPR2, KCNN2, KNOP1, KRT86, LASP1, LIMS1, LOX, LRAT, LRRC3, LUZP2, LY6G5C, LYSET, MANEA, MED13, MEF2A, MLEC, MMP10, MOCOS, MPHOSPH10, MRTO4, MYADM, NLGN2, NRAS, NUP37, OAS3, ODF1, OR2V1, OR52I1, OR9G1, OSBPL1A, P4HA1, PBX3, PDCD1LG2, PEPD, PEX14, PFKFB4, PHKA2, PICALM, PLEKHF2, PPP1R3B, PPP6C, PRDM4, PRDX1, PRSS22, PSMC4, PSMD10, PSMG1, PTPN1, PTPN13, PTPRB, PUSL1, RAB25, RAD51, RBP4, RDH10, RPAP2, RPL27A, RRBP1, SF3A3, SGPP2, SHROOM3, SINHCAF, SLC37A4, SLC39A13, SLC4A4, SLC7A7, SMAD2, SOX13, SPAG7, SPIN1, SSBP1, SVIP, TACSTD2, TFAP2B, TMEM53, TMEM97, TMOD1, TNFAIP3, TNIP2, TOB1, TOP1, TPD52L2, TRAF7, TRH, TSFM, TTC24, UCK2, UGCG, UMPS, UQCRH, USP22, VSIG10, WBP4, WNT5A, ZDHHC18, ZNF383

Column: 1476-4598-12-70-S6.xlsx-c2_all_v3_1_symbols_7ARACNE_FAe-Unnamed_449
Genes (171): ABCA2, ACAT2, ACTG1, ACYP2, AGFG2, AP2M1, ARHGEF1, ATP6V1F, ATR, ATXN10, BCLAF1, BRD3, C11orf24, C11orf52, C1D, C22orf15, CALM1, CALM2, CAMKV, CARD14, CCDC163, CD19, CDK12, CDRT4, CDT1, CELF2, CEP41, CEP70, CHDH, CHN2, CLCN5, CLCN6, COBL, COLGALT2, CXCL3, DAPK1, DCBLD2, DMKN, DNAJC7, DNMT1, DOK6, DUOX1, DUSP1, FAM133B, FAM229B, FBLN5, FGFBP1, FITM1, FLRT2, FOS, GADD45A, GALC, GALNT12, GBE1, GCSH, GMPS, GNA13, GPKOW, GPNMB, GPR160, GSTM3, GTF3C1, GUCD1, H2AC4, HERPUD1, HMGB1, HNRNPM, HSPA13, HSPA2, HUWE1, IDNK, IGFBP7, IL36G, IL4R, ITGAV, KDELR1, KIZ, KLHL18, KRT15, LATS2, LEPROT, LIG1, LPGAT1, LRIG3, LSS, MAN2A1, MAPK14, MBNL1, MED14, MED23, MGST2, MICB, MIPOL1, MRPS12, MT1H, MTARC1, MTF2, MYBBP1A, NRROS, NSD1, OR51D1, OR5AK2, P2RX7, PHKG1, PISD, PLAU, PLPP6, PLXNC1, PNPLA8, PODXL, POFUT3, POLM, PRKCE, PRPSAP1, PRR14, PTGER4, PTHLH, RASAL1, RBBP8, RELL1, RFC4, RIMKLA, RPL4, RPS6KA2, SAT1, SEPTIN6, SETD1A, SFI1, SH3BGRL, SIRPA, SLC12A2, SLC16A3, SLC25A4, SLC8B1, SOX2, SPATA20, SSH1, SSPN, STAT3, STN1, SULT1E1, SVIL, SYTL2, TGFBR2, TIA1, TIMP2, TMEM140, TMEM25, TMPRSS7, TPRKB, TRAPPC6B, TRIB2, TRIB3, TRIM4, TRMT6, TTLL4, UBE2S, UBE3D, UCK2, USP21, USP36, VAT1L, VEGFA, WAC, WDFY1, YWHAH, ZBTB46, ZBTB8B, ZNF182, ZNF292, ZNF32

Column: 1476-4598-12-70-S6.xlsx-c2_all_v3_1_symbols_7ARACNE_FAe-Unnamed_450
Genes (171): ACLY, ACTA1, ADH5, ALG9, AMOTL1, ANAPC10, APBB2, ARFGEF2, ARHGAP1, ARHGEF28, ASZ1, ATP11B, ATP13A3, ATXN7, BLM, C16orf46, C2CD5, C5orf46, CACNA2D2, CADM4, CCHCR1, CCL5, CCT6A, CD2, CD55, CDC25C, CDH5, CHPF2, CNNM1, CNOT11, CNTNAP1, COA6, COL1A1, COL3A1, COL5A2, COL6A3, COPS8, CRK, CUL5, DBN1, DDX31, DEFB107B, DHX15, E2F7, EGR3, ETFA, ETS2, FASLG, FGFR2, FN3K, FOXC1, FOXP1, FUBP3, FUT9, GDE1, GNG4, GOLGA8H, GSE1, GSTT1, HADH, HCFC1R1, HEPH, HERC4, HMCES, HOXB5, HS2ST1, HSF2, IAPP, ID1, IGFBP2, IL1B, ITGBL1, ITIH2, ITPR3, KIF18A, KLHL35, LAMC3, LEMD3, LHX5, LIG3, LIN28A, LRRC26, LSM14A, MCM4, MEN1, MFAP4, MPC1, MPRIP, MRI1, MRM1, MRPS22, MSC, MTUS1, MYB, NAB2, NACA, NCOR1, NEK1, NFATC3, NFIC, NOB1, NRAP, NSA2, NUMA1, OAF, OBP2B, OLR1, OR52A5, OR5B2, PAK1IP1, PARPBP, PGK1, PGM3, PIGF, PIGL, PIK3CA, PITPNB, PLP1, POLD3, POLR2D, PPIP5K1, PRPF8, PRRG4, PSMC6, PTPRF, RAB14, RAB34, RBM43, RFFL, RFLNB, RIMBP3B, RNGTT, RPL10L, RPS4X, RPS6KA2, RTL10, S100A3, SAA1, SEMA4G, SERINC3, SGCE, SKI, SLC16A6, SLC27A3, SNRPD3, SPARCL1, SPDL1, SSRP1, STK32A, STOM, STX7, SULT2A1, SYPL2, TANGO2, TARBP1, TGM2, TMEM87A, TPTE2, TRIM14, TRUB1, UBLCP1, USP18, USP34, VGLL4, VSTM4, VTI1B, WDR43, WIF1, YAF2, ZNF800, ZNF830

Column: 1476-4598-12-70-S6.xlsx-c2_all_v3_1_symbols_7ARACNE_FAe-Unnamed_451
Genes (174): ACSF3, ACYP1, ADARB1, AIDA, AIMP1, ALAS1, ALG13, ARHGAP20, ARID1A, B4GALT4, BASP1, BCAT2, BHLHE23, BKGD, CALM1, CALM3, CCDC80, CD55, CDHR2, CDK5, CHI3L1, CIAPIN1, CKS2, CLDN17, CPD, CRY2, CUEDC1, CX3CR1, CXCR6, CYP39A1, DCAF6, DEFB104B, DEFB124, DEGS1, DGAT2, DGKI, DLG3, DNAJC12, DNM1L, DOK2, DPH3, DRD5, DSG2, EBF2, EGFL6, EID1, EIF2D, EIF5A2, EPHX2, EPM2AIP1, ERGIC2, FADS3, FBXL6, FCRL5, FERMT2, FIRRM, FKBP11, GCH1, GET3, GPBP1, GRIP1, GTF2B, HMGCR, HRK, HSD17B4, ID1, IDH2, IGF2BP2, IL17RD, IL32, INHBA, KIF14, KIF3C, LILRA3, LIN7B, LMAN1, LMNB1, LRRC4, LSM5, LYPD3, MAGI2, MAST4, MAZ, MED21, MLLT6, MPDZ, MRPL13, MT-ND6, MTARC2, MTCL1, NBL1, NCOA3, NDEL1, NDUFA13, NDUFV1, NHSL1, NOL4L, NPTX1, NSMCE3, NUP205, NUP98, OGFR, OR51B6, OR5B12, OTULINL, P4HB, PCDH7, PDRG1, PEX11G, PIDD1, PIGM, PINK1, PITPNM2, PLEKHO2, POLA2, PPP1R9B, PRR15, PTGER3, PTGS2, PUM2, RAB27A, RAB27B, RAB40B, RAB8B, RABGAP1L, RAD54B, RB1, RCAN1, RGS12, RIOK3, RNF138, RNPC3, ROBO1, RPN2, SBF2, SC5D, SEC23A, SELENOI, SEMA7A, SGSH, SHH, SIX1, SLC26A4, SLC30A2, SLC9A6, SMARCD1, SNU13, SNX7, SP110, SRSF4, SRSF6, SURF4, TBC1D24, TEX261, TLK2, TMA16, TMC5, TMEM70, TTC39A, TUBG1, TUSC3, UBE2F, UBL3, UGDH, UQCC4, USP43, UTP6, VAT1, VDAC3, WIPF1, ZCCHC9, ZDHHC5, ZNF24, ZNF250

Column: 1476-4598-12-70-S6.xlsx-c2_all_v3_1_symbols_7ARACNE_FAe-Unnamed_452
Genes (172): ACADM, ACHE, ADARB1, ADARB2, ADH5, AFG2B, AKR7A2, ANK3, ANKRD11, APLP2, ARG2, ARHGEF16, ARL4C, ARRDC3, ATM, ATP8B1, ATXN7, AURKA, AURKB, BACH1, BCL2, BMP8B, BPIFB1, BRK1, BST2, C1S, C2orf69, CABLES1, CADM1, CALR, CAPS, CCNB2, CDK7, CFL2, CHST15, CIAPIN1, CIRBP, CMIP, CNDP2, CPM, DCAF5, DCBLD2, DDX5, DEFB106B, DLK1, DNAJB12, DPF3, DPYSL4, DYM, ECD, EFNB2, EIF3M, EOLA2, FADS2, FAM53B, FANCA, FARP1, FASTKD1, FOXL1, FUNDC1, FUT8, GFPT1, GGT1, GMFB, GNB2, GOLGA8A, GSTM3, HADHA, HMOX1, HOXC8, HTATIP2, IKBIP, IKZF1, IL2RG, IRS1, ITSN1, KCTD12, KCTD5, KIF2A, KRT34, KRTAP3-3, LMAN1, LPIN1, LRRK1, LTBR, LUZP1, LYPD6, MAP3K13, MCM8, MIPEP, MKS1, MPST, MSI1, MYH3, NEUROG3, NOL9, NOP16, NR3C1, NUP160, NUP210, OGT, OR51M1, OR56A5, OR5AN1, P2RX4, PARP12, PCBP4, PGAP2, PLEK, PNPT1, POU2AF2, PPIH, PPP1R37, PPP1R3E, PPRC1, PSMA7, PSMC3, PSME4, RAB43, RAB4B, RADX, RANBP1, RBM44, RBM6, RCSD1, RHOC, RNF128, RNF141, RNPS1, RPAP3, RSU1, SAP30L, SAT1, SCLY, SEMA6D, SH2D3C, SHISA2, SHLD2, SIPA1, SLA, SLC41A1, SLCO2A1, SMNDC1, SND1, SPSB1, SRGN, SRPK2, SRSF1, STAT4, SUCLA2, TACSTD2, TENT2, THOP1, TMEM100, TMEM132D, TMEM177, TMEM98, TOMM70, TPD52, TSPAN13, TSPAN17, TSPAN9, TTLL5, TXNDC12, UBAP2L, UBE2H, VDAC1, WASF2, WDFY3, YAE1, ZNF200, ZNF275
